Paper: PMC4709028
Source: Rummagene, which extracts columns of genes from supplementary tables. Genes are given as human symbols even where the study used another organism, and not in the table's order.

Column: v1.xml-Table_6-Gene_Symbol
Genes (5): AURKB BCO2 CYP2U1 PLK1 TOP2A
